Paper: PMC3748126
Gene lists read by software from the paper's tables and supplementary files (Rummagene). Names were converted to human gene symbols, whatever the organism studied; row order is not kept.

Column: pone.0071632.s002.xlsx-Day1_EtOH_vs_Ctrl_Diff_Exp-Â_2000-2013_Ingenuity_Systems_Inc_All_rights_reserved
Caption: zero. IPA pathway analysis of the 3,583 transcripts significantly altered over the three-day period (**Table S1**)  (XLSX)  Click here for additional data file
Genes (793): ADGRA2, MKKS, HIVEP1, TRAF1, SPON2, ATF2, TIMM44, AKAP8L, NUPR1, MED19, RUVBL1, SLC66A1, TMEM127, FOXM1, AQP8, MND1, DUSP1, TOMM22, CANT1, MCM6, KLF1, DAG1, FBXO2, ILF3, HIC1, OGT, CTNNB1, CMTM4, SYBU, SLC25A15, CHIC2, SLC6A17, ENO2, ATOSA, CHAF1A, DHX35, ANGPTL4, SRD5A1, TMEM150A, PSIP1, CYB561D2, TFB1M, PDE6D, NRBP1, UBAP2L, PPCDC, KCNMA1, HMGCL, ADARB1, CEBPB, MTHFD1L, OGN, STK16, ETS1, BRI3BP, CACNG1, ZNF367, E2F1, UBQLN4, TBX2, FEZ2, MAP3K11, LAPTM4B, SPIDR, FOXJ3, YY1, NKX2-6, PABPC4, GATA2, MMP12, INTS6L, ASNS, TP63, RHOBTB3, PWWP2B, CD28, NFKBIE, BRWD1, VPS26B, SEC11C, TIMM21, DNAH8, APIP, PRR11, TBX18, SUV39H1, FERD3L, IFRD1, CSDE1, MAVS, FZD3, PAX3, SELENOK, PFN2, CTH, POLK, GART, SMAD1, SEC11A, POU4F1, IL1A, DOCK1, APP, RXRB, KHDRBS1, MAML1, PLAGL2, NUTF2, GPR108, SCAMP3, NT5C2, SPCS2, NDUFA5, SS18, SEMA7A, MTRF1, WASHC5, DAPK2, RGS3, GNB5, RACK1, ITM2B, CLTA, NDUFA3, PKIG, ARHGEF6, RBM4B, MYOD1, TCIM, SPARC, TAF6, MINDY3, HEG1, EPHB2, SRF, HAT1, SPHK1, CHMP4B, EIF4ENIF1, GATB, VPS11, NASP, MMAB, SLC12A7, GSTCD, E2F3, KLF2, ENPP4, ABCD4, POLR2A, ATMIN, IRAK3, DCP1B, PAM, LPL, IFI27, IL33, CIRBP, KANSL2, CUX1, DNAAF10, KCNMB1, OGFR, CHERP, CDC45, HTT, TPM2, AK1, CYP17A1, VEGFB, MIER1, PLAC8, IL1RAP, NR6A1, PRIM2, EXT2, CNTN3, NREP, TSC22D4, A4GALT, DUSP6, RBM19, RAD18, SUPT16H, PACSIN2, WIF1, WT1, BANF1, NONO, JUN, PMF1, GTPBP1, PHF23, UCHL5, LUC7L, SGK2, HSP90AA1, KDM4A, SYCE1L, PIP4P2, CTPS1, ATF4, ARHGEF25, NDUFB4, CYCS, TBC1D25, MLYCD, MTX2, PFKM, UBE2F, CHMP4C, IRF8, IWS1, GAL3ST4, ITGB5, EXOSC2, BRD2, CLOCK, AHNAK2, ST3GAL3, SGIP1, ARHGEF10, SP1, FZD1, REPIN1, PRKCA, INHBA, FAM114A1, LSM12, AQP1, SENP5, XPC, LRSAM1, GSTM3, HTATIP2, SETD2, ASB9, HMCN1, GGTA1, RGS10, LOXL2, EIF3A, ITGB7, TRAF6, STAT6, NDUFB1, MECP2, R3HDM2, EGR4, GSTM1, TREM1, TBX5, IGSF1, PBK, UBE2H, LRP11, CHEK2, FEZ1, IL33R, ACO1, CD200, SSX2IP, OIT3, TRIM56, DZIP3, CDKN2A, IKBIP, NENF, SUCLG1, H2AC6, RNF167, FANCI, RBMS2, PTBP3, PODXL, CDC37L1, PLAG1, DRP2, POC1B, COXFA4, ZFP57, KIF4A, GYS1, SIX4, RDH5, DAP3, IFNGR2, SEC14L1, FAM180A, MRTFA, VPS4B, VEZF1, DNAJC2, EGR2, KMT5C, ASAP2, PLRG1, PSMD10, CCNT1, HOXA4, TTF2, ETV3, KIF18B, ST6GALNAC6, SGO1, TTC39C, NPLOC4, CDC42EP1, TRAF4, TRIP12, BCLAF1, PKDCC, MYL12B, LMO2, CHPT1, KCNN4, SQOR, PDCD6IP, TCF3, PPARA, UBE2N, CAVIN1, PCK2, ENPP1, TLE1, ST6GALNAC4, CDC42EP4, CNBP, NAT8, RORA, PTPN14, EBF1, TCN2, DDT, CSRP1, ADGRD1, CLPX, EPC1, PLTP, E2F4, H2AX, EIF2S2, IRF1, TCEA2, NGF, PPARG, SNCG, MYO9B, TNFRSF21, USP10, SSBP2, RAB13, FAM3A, STARD10, SMARCA4, MICAL2, SPCS3, MMEL1, MTX1, TSPAN7, RNF26, SLC25A24, HIF1A, CFL1, FKBP4, KLHL15, NOTCH1, FAM20A, RAD21, CYRIB, TRAF2, YWHAQ, KAT5, DCAF10, ZDHHC4, RAB18, ADORA2B, STIP1, MKRN3, ZFP41, TNFRSF11A, RPS6KA4, CDK2, BMAL1, KRT15, SEMA5A, TNNT1, FOXC1, LHX1, PDZRN3, RARG, RGL4, FOS, RND3, HSD11B1, DLX1, CTC1, PTPRS, SSRP1, TOR4A, TAF5, REM1, NFATC2IP, ANP32A, HNF4A, DDB1, SLC12A2, NCK1, CKB, ASPH, CREB5, HUWE1, COQ6, INSR, SORBS1, RB1, LMCD1, RPS6, RAB34, MYCN, OLFM1, CTSV, PLEKHF1, NUP155, COG8, WDR77, E2F2, CKS1B, USP8, DROSHA, CP, E2F5, NFU1, SUOX, PANK1, PML, TNC, MAP1LC3A, RLIM, TMEM53, BTG3, RFC4, MYBL2, ANPEP, RSRC2, ISLR2, COPS7B, CNN2, NGFR, ADCYAP1R1, RBMX, GNPDA1, RHOJ, LTBP3, SLC25A45, DNAJC3, DRAP1, FBN1, KCNH2, RNF111, DCLK2, TPD52L1, LYNX1, ATF3, SLAMF9, GADD45A, DNAJC16, FZD2, RUVBL2, ERI2, IGFBP4, YPEL3, MED26, PRKD3, IFI16, MAPK3, COPS7A, NT5E, SAMD10, ZNF274, SP3, COPS8, WDHD1, LPGAT1, DNPH1, PCDH7, TTC19, ROCK2, KHK, COPS5, CEBPA, AHNAK, USP45, TNRC6C, SUCLG2, CITED2, MGP, SLC25A10, CPQ, PKMYT1, TNNI3K, LAS1L, PRODH, CSE1L, H1-2, INSIG1, DNM2, KLHL10, ADAMTS16, EPAS1, PPP2R5D, BMF, MBD1, MEF2D, RRM2, VRK2, MET, TFDP1, GABPA, PHEX, MGARP, H1-0, MYC, NKX2-5, ADRB2, S100A4, NAA15, LMNA, BCAS3, PKNOX1, HMGA1, AQP5, MCM2, CUTC, EBAG9, SPSB3, SLC39A14, CDKN2C, SEMA3B, SPAG9, SCLY, NIBAN1, BRCA1, NDUFA7, POLD2, RFC1, ACADSB, CARS1, CCDC80, BCL11A, SLC9A6, RPS25, MEST, CHMP2A, NR3C1, NECTIN2, EPS8, RINT1, FOXK2, NAV3, PIGH, SEL1L, RAB24, UBA7, NDUFB3, CAPN2, ZNF239, GFER, PTPA, HDGF, TOB1, EIF1AD, SMAD4, DDIT3, ADAMTS2, EGR1, SPPL2B, MEDAG, ASCL2, FLI1, MOSPD3, NAGK, HEXIM1, CACYBP, UBE2Q2, DEPP1, KLHL18, TNNI2, AFF4, GABARAPL2, SHARPIN, MCF2L, ALDH5A1, OXSR1, COL16A1, NUP88, TNIP2, CXCR4, MAD1L1, USP19, APC, CHRNA1, IGFBP7, GSTA5, CPSF1, DCAF11, PACS1, GRK5, VDR, ABTB1, KIF20B, GALNT18, COQ3, PON3, TAP2, HASPIN, ABCC6, GEMIN4, MAX, DMTF1, HBP1, INTS3, CAPN8, ALDH18A1, CRYZL1, ATF7, MYL1, ACTB, GLIS2, HEY1, KIFBP, MCM3, STOM, SOX15, RCL1, HSPA4, ESD, CCN2, PTGS1, SMAD3, MAP2K1, KLF6, ERCC6L, TNNT3, SORD, AKT3, MLLT3, IL11RA, HOXA1, SPIRE1, RBAK, SMAP2, RBPJ, DAB2, ZNF335, SCHIP1, MCCC1, CREG1, PINK1, ASS1, SLC1A3, EBNA1BP2, SDSL, RDH11, THBS2, TMEM81, KIF3A, LIG1, ONECUT1, MFN1, PER3, PDX1, DGKA, PEX7, KDM5B, HNRNPDL, ITPK1, RBM38, EDN1, FBF1, BHLHE40, PLS3, EEF1D, CLIC4, PDLIM2, C15orf62, H2BC15, SIK1, USP54, CORO2B, SLC23A2, CDC42EP3, LINGO2, ANKRD1, PITPNM1, CRLS1, COL5A3, CHMP1A, VCL, CBX4, IRGQ, TDP2, KIF24, TFAP2B, MUSTN1, TP73, PDK4, BCR, RLN3, IRAK1, MSH6, SLC9D1, NR1I2, UBL7, IL17RA, SEC14L2, INCENP, ATN1, TRIM24, WNT10B, CHMP3, TMED9, DNAJB13, CCPG1, CBR1, CAMTA2, RNF2, ATP13A2, PRKDC, TRNP1, CLASRP, PDGFB, RDH16, KLHL17, EP300, SNRPB, PYM1, BMP1, COL5A2, SSB, GATA4, SMARCB1, SLC12A9, ING4, ITGA2B, ST7L, SLC38A2, CTSW, HLA-E, DHRS7, MCAM, UNG, GLI1, JAM2, ZNF496, CEP97, FYRD1, RAP1A, EGFR, STOML2, ZBTB17, C1orf159, ARMC8, FEN1, EBPL, ERG, SSR1, TXNDC12, GNL2, MEN1, GPD1, GADD45G, VARS1, CTDSPL, HSD17B8, PNP, SEMA6D, P4HA1, NUMBL, PRRG2, LDAF1, ID3, NOA1, PPP6R3, ATP6V1G2, CHMP7, SHMT2, ERCC8, YPEL5, PER2, TM9SF2, HDAC6, DESI2

Column: pone.0071632.s002.xlsx-Day2_EtOH_vs_Ctrl_Diff_Exp-Â_2000-2013_Ingenuity_Systems_Inc_All_rights_reserved
Caption: zero. IPA pathway analysis of the 3,583 transcripts significantly altered over the three-day period (**Table S1**)  (XLSX)  Click here for additional data file
Genes (1134): DHCR24, ISCA1, MAP4, DCN, EFTUD2, ZDHHC13, MIEN1, SP8, HSPG2, IKZF3, CDK13, NEO1, ARHGAP24, CTPS2, TNNI2, MTMR2, HTT, ITGB1, SNRNP35, MARS2, ACOT13, ZBED5, MNT, RGS9BP, PCMTD1, HNRNPF, TP63, BRD2, CHUK, SNX14, CEP68, ID1, STAM, CDK20, IKBKG, RBPJ, AKTIP, CPQ, CELA3B, SMAD7, DNAH8, SLC67A2, CYTH1, STK3, ACTN4, CALR, CAVIN1, CLOCK, SEMA7A, LASP1, STOM, HNRNPH1, POLL, MMP12, HES6, MED1, F11R, RANBP1, SLC44A1, RASSF4, HOXC8, ACSM1, TMTC4, CSTF2, NUP43, MLLT11, IDH3A, ZNF24, EVI2B, TRIT1, MYBBP1A, E2F5, RIPK2, CDH2, SCP2, NKX2-5, UPP1, SNCG, PYGO1, DYNC2LI1, DCTN1, NOP2, SIN3A, LPIN1, LTBP3, NID2, GALE, WNK1, CA5B, CNTN3, ZUP1, EPB41L1, TSPAN6, UBE2G1, TADA1, CHAF1B, UBA7, CTDSPL2, PHF13, PLAG1, FBXO32, OIT3, KATNBL1, CREBBP, WHR1, RTF2, ARMC8, EPHA7, MYBL2, TPK1, FASN, BMP4, SLC27A3, CD14, DONSON, TMEM107, NSD1, ANGPTL4, HELB, GATB, TRAM1, RPS6KA1, SLFN12, TMEM150A, FABP5, IP6K2, DCTPP1, BNIP2, ANKRD12, CMTM4, PLEKHO2, NFATC2, KIF1B, CDC20, NNMT, FAM50A, RBM38, CUTC, CENPN, CRYBA4, SMARCC1, GATA4, SPARC, FNBP4, UBA1, GALNT2, FUNDC1, FARSB, ZFP91, HAUS1, PHF7, APBB1, COL1A2, PALLD, DGKA, NASP, GPNMB, ACIN1, RAB4A, TEX2, TYRO3, NUAK2, CLDN1, NAB2, PLK3, SLC25A38, EDIL3, GIMAP1, EMC1, JUN, AGO3, HLA-DMA, MCRIP2, DDX24, PLD1, MYL4, SPATA24, PDX1, RAX, USP9X, EPB41L3, ZMAT2, KLF4, MTHFD1, FGF5, MYL1, RNF4, DDB1, HNF4A, PSMD2, G3BP2, FABP3, DNAJC24, GDI1, PSMG2, VDR, HERC4, RPL4, PLIN4, ADAT1, BST2, FAT1, ANKRD1, GNB1L, TTLL4, ANK1, MAVS, KIAA0513, METTL13, SLC44A2, FBXW7, CCNE1, EIPR1, MYCN, TBL1X, ATAD5, UBE4A, BARD1, ID2, SLA, ITGA5, DYNC1I1, MYOD1, BCL2L1, GORASP2, NCDN, ST3GAL5, GCDH, ENO1, ERO1B, FANCD2, STOML2, TRIM33, BRD4, NR1D1, SH3BGRL, CCP110, TGFBR2, ATP6V0D1, APP, FAM184B, SLC9A9, SLC25A19, SOX2, HEY2, NREP, HAUS6, PPP1CB, SSBP2, S100PBP, TMEM9B, NFKBIB, PDE4DIP, CDK5RAP1, SLC25A27, RUNX1, SOX4, CIART, ADAMTS16, PAX7, GFI1, TFAP2C, SF1, ADAMTS4, SMARCD3, USP38, CENPM, GNPDA1, FSTL1, USP46, POLD1, SUPT16H, LRRC40, IRF2, ELK3, CUL4A, PCSK9, UPK1A, CCNL1, CELA1, CCN1, GATA1, LPL, TALDO1, SRPX2, RUFY2, CPSF6, GTPBP3, PPARGC1A, GLI1, ABCD4, HIC1, BMPER, NDUFAF5, CDKN2C, YWHAZ, PHLDA1, HAND1, PLIN2, POLR2J, FAM89B, TCF25, TNRC6A, RTN4, WASF2, GULP1, MAPK4, XRN2, RPIA, FZD1, KIF4A, IRX5, ELF4, TNC, PFKFB4, MYO1C, NKX3-1, NKAIN2, BHLHE40, LTA, ACTG2, DPEP2, TRPT1, MIS18BP1, YY1, PARD6A, FLII, DARS2, FOXL2, ZNF410, COL12A1, RAB23, ALKBH7, SAMD10, TIRAP, PPIC, CUTA, RXRG, CXCR4, ETS1, FRK, NFIC, GJA1, ARHGEF3, PBK, CAND2, NUDT1, LGALS3BP, DIPK1A, LBH, SERTAD2, KHDRBS1, EGR1, TNFRSF1A, CYP1B1, CBFB, TFPT, RDH14, SMARCB1, MEST, CEBPE, TAF4B, TET2, MAP3K20, ETV3, CRYBG3, MSX2, BRCA2, WLS, PLA2G4B, CAMK2N1, ENPP1, CBX7, BNIP3L, TBC1D10A, HDAC6, ASAH1, RGMB, ASAP2, TNNT3, RBM4B, KPNA1, MECR, BLOC1S1, TXNRD2, RNGTT, E2F3, COPE, TOP1, RETREG1, ATL2, TSPAN3, MAP1B, CHST15, RAB11FIP2, MYL11, KCNS1, FAM111A, DEK, ZGPAT, OGT, EHD2, TRIB3, PCDH7, REL, MYB, PPIE, NFAT5, TNNT1, TIMM10B, CDC45, IRX3, LIMA1, HTATIP2, CDC14B, RNF114, PKIG, ZC3H13, TBX18, YTHDF2, TRIM2, RNF11, ZNF326, UBE2Q2, FDXR, IL17RD, FAM20A, TBC1D14, WDR77, MXRA8, YIF1A, ZNF446, ATP6AP2, C1orf174, AVPI1, GNB4, RNF141, HIRIP3, RETSAT, MSH6, SNX9, BCL6, SMCHD1, INSL6, RPLP0, CLPX, KMT5B, GOLIM4, NOTCH1, EFNB2, PRR7, MTHFS, PER3, PAFAH1B3, MFAP3L, DHX33, PLAU, CLCN3, CCL7, HSD17B14, AHR, MGP, AIG1, TRUB2, PPP2R5D, KAT5, GNAQ, ZBTB16, UBE2E1, BCAR3, SELENOH, KLF5, G3BP1, NECTIN3, FOXO3, TCF19, CDKL2, MYCL, AQP1, OTX1, MOK, JUNB, MRTFA, PSME1, GPT, SUOX, PTPN12, PALS1, KIF3A, FHL2, NR3C1, HNRNPDL, PCSK4, ZMYND11, E2F4, RSRC1, CCND2, CHST11, MEGF9, AHDC1, HEBP1, EIF2S2, AR, XPNPEP1, DNAJC17, NID1, ASNS, SEMA5A, HOXD3, PRPF40A, ING1, HOXB4, ADSS1, RPL7A, NOP58, REEP6, XRCC6, TP53, ROCK2, LYAR, IFI30, ARSA, ZNF566, PIM2, TTC3, DUSP10, CDCA3, ALAS1, TYW1, OPN3, COX6B1, ESR1, TP53BP1, TMEM47, ATXN2, SRF, PSMC3IP, DTNA, CNN2, RBM39, PLCG2, EIF5, DRAP1, FGF7, KLF2, CSNK1D, NGF, ATP5F1E, STAT2, PAX3, ZNF217, MAD2L2, PCGF1, DUSP6, STRBP, ERRFI1, ERLEC1, NEK3, MVP, FOXC1, CMC2, DNAJC14, EED, SMC3, FHL3, GANAB, PPM1A, CELF2, PANK1, PDCL, YBEY, PIK3R3, CEBPA, EPRS1, CD1D, ESD, ZC4H2, CHRNG, KAT2B, BMP1, LRRC49, CCND3, KIF11, CCL5, SEMA3A, RUVBL1, SDC2, PRMT7, UFSP1, ARID5B, SKA2, MTA1, CHURC1, HMGB2, HOXA10, POLR3B, BMPR1A, XBP1, APRT, HEATR1, SMAD1, ZMIZ1, TCF7L1, OPTN, ERP44, RPL29, ANGPT4, ACTB, SEMA6D, IL1RAP, FCSK, CLDN12, ARHGEF25, HS6ST1, TNRC6B, SLC38A2, MYC, SWAP70, PGR, FRMD6, HSD11B1, SEPSECS, EIF4A2, ACTC1, VAC14, FGF23, SQOR, ACADL, CAMK1G, DDX5, MRPL1, SNUPN, ACOT7, PTGS1, GCH1, AQP11, AGBL1, GTF2H3, SLC37A3, INHBA, KCTD6, THBS2, TLE1, UHRF2, PARS2, MATR3, MLST8, MRPL2, RBBP7, HMGA1, MTG1, NDUFA7, TAF4, NPM3, MAPK6, NAA15, PTGIR, RAB7A, DCX, GLI2, RRP1B, NAA10, CYP2U1, DOK4, ECSIT, KNSTRN, CEBPB, CP, PRAG1, HDAC5, RAD54B, NUDC, FRAT2, GTF3A, RIN2, ZNF516, EXOC6, USP45, SF3B6, EGFR, CFL2, PRDM1, CRYZ, KIF22, DNAJB12, OMA1, FKBP5, TSN, TMED2, SEC14L2, ATP1B1, MGST3, TYK2, SMAD4, SH3KBP1, RASA1, ESYT2, STRIP2, REM2, AGGF1, RBM19, RALGPS2, PIH1D1, SYNM, ITPR1, TRPS1, CPLX2, PTP4A2, SLC25A15, CHCHD6, DUSP1, HYKK, ING4, EIF4EBP2, ZFYVE21, DNAJC4, PDE7A, TGFBR1, SLC48A1, TFDP1, AIMP2, GMDS, NIPSNAP1, ANAPC13, TDRD3, PIEZO2, BDH2, SAE1, MICALL2, MAFA, MFN1, MTPN, ACAD10, CLDN4, ALDH1L2, PDZD11, MCF2L, NAA25, RAD51AP1, PCYT1B, MRM3, MMP15, SLC66A3, COPS6, NCS1, CHKA, RPAIN, POPDC1, USP1, VGLL4, COLEC12, TCF7, CELF1, SLC22A7, LUC7L3, MYO10, NHP2, LRPPRC, CENPA, PPP1R10, PRSS8, MGST2, RNF34, RFFL, CD200, NCAPH2, RAB21, SRC, DBNL, H3-5, SMAD3, PURB, SERTAD3, SLC40A1, TG, SGCA, MRPS10, SOAT1, GYG1, KLHL22, SLC2A6, MED18, EZH2, MEGF10, BLM, TRIM29, ATP6V1A, WT1, SELENOS, CFL1, EP300, MUTYH, PSMC1, KLF6, FAM20C, SELENOM, LY6G6C, AATF, ICA1, ECI1, SLC19A1, ITGAV, BPNT1, COBLL1, DBP, RPS6KA5, GART, CTNNB1, ADCY9, DCPS, DPYSL3, PDLIM2, AGBL5, MAP1LC3A, MRPS18B, RFX2, RFC4, SNAI1, MMP19, KIF2C, UTP11, SPPL2A, FBXO36, CDKN2A, SRSF7, EHD1, SHOX2, RMND1, IGSF11, EGLN3, NCOA4, DPP6, TTLL1, TUBG1, TAGLN, HERC3, NOP14, DACT2, CDC25C, HIVEP2, CCDC80, RNASE4, UXT, SLC25A33, EFNA1, CREB5, ITGB7, VAMP1, SS18L1, INSIG1, CACNG1, TSPAN32, BNC2, SMARCA4, PSMB2, NTS, UBE3A, MAD2L1BP, NCAPD2, CHTOP, EIF3K, SARAF, FAM13C, BIRC5, ZBTB17, PRKAA2, SPTY2D1, ESRRA, DIRAS1, LAMTOR1, HAS2, RPS6KB2, ADRB2, PTGR1, SPDEF, TGM2, DMAC2, PTCH1, DNAJC5, RNF6, CHD1, FST, SMPDL3B, ASIC1, CNGB1, DYRK3, JUND, ARL4C, GSTM5, PXDN, HEG1, VMP1, RBM10, ADSS2, FTSJ1, CAV2, RPS19, LRP11, SNTB2, POMT1, CCHCR1, PAIP2B, TUFM, ASPH, PINX1, NEUROD2, FOS, TBX2, ACY1, TCF3, EGR2, STMN4, SLIT2, BTG1, ACAD9, KLHL24, GCHFR, NFKBIE, SLC35F6, BACH1, RORB, BLVRB, PPP3CA, COPG1, FOXC2, SCARA3, SP1, ARSJ, CDSN, AP3B1, KCNK2, H1-2, PMM2, GSDMD, CHMP2A, SLC35B3, MTBP, SNAP23, PANK3, BAALC, ATP6V0A1, NOTCH3, FYN, EZH1, SPTBN1, KEAP1, VRK2, NOC4L, RB1, MAN1A2, GET4, MTCH1, ATN1, GTF2F1, AKAP9, DPCD, RPL31, POLE, GLUD1, HEY1, TAF5, TCF4, TLE2, RND3, UBE2L6, EEF2K, STIP1, PHEX, MECP2, STAT5A, TIMM50, ATF2, HM13, OTUB2, COQ6, BCL2L11, TADA3, KCNN4, YBX1, NOA1, TCF7L2, RPL24, DNPH1, ANGPTL2, DCUN1D4, CREB1, SOBP, SGF29, HSD17B10, ZSWIM3, FOXG1, CCN2, S100A3, RBM6, MARCKSL1, CRLS1, PPARG, COL3A1, HDAC1, EPAS1, RIOK1, FLI1, DAG1, PTP4A3, ATF3, PDLIM5, TMEM53, MCM4, CORO1A, EPC1, ATF4, TTC33, SLC25A26, UBE2J2, CNOT4, SNX15, PPM1B, CEP57, CREB3L2, BPNT2, FOXO4, PHOSPHO1, LRSAM1, FOSL1, STXBP2, NT5C2, CCN4, OSR2, LIPE, DIPK1B, PRR11, NDST1, RCAN1, HEXIM1, VPS53, MSRB1, FAM120B, LHFPL6, CCT7, E2F1, SIGMAR1, MAX, SPRY4, NUTF2, SIN3B, ZWILCH, THAP7, PNPO, LSM2, MMP11, POLR2H, SF3B4, ALKBH8, CSDE1, HNRNPA2B1, FAM180A, SPAG9, NANOG, KLF13, HYAL2, EEF1D, ANLN, NAB1, FBXL13, ADCY7, SLC35B1, ZZZ3, LIMK1, KDM5B, TCF12, GDF15, SFXN3, CINP, GINS3, ZEB1, SUPT3H, PARP1, ADD1, HIF1A, SLC19A2, LUC7L, IRF6, CXADR, FLOT1, TENM3, UBE2N, SGMS1, MYO18A, CASP3, SHMT2, LIMD1, PKN1, ATP6V0C, ATP2A1, PPM1L, PTRH2, CDK5RAP2, CHCHD5, FECH, SNRNP25, COL6A1, PMF1, PAX4, NFKB1, BRCA1, PIK3R1, E2F2, EBF1, MLX, HNRNPA1, ELF2, PITX2, PKP1, GATA3, SP3, ZNRD2, PPP2R5E, FOXQ1, APLF, CD28, NR2C2AP, ACSS2, SRXN1, WASHC3, FMO1, NCSTN, DHX37, ALOX5AP, TIPE2, SENP1, ACSBG1, NUP155, BDNF, ALDH3B1

Column: pone.0071632.s002.xlsx-Day3_EtOH_vs_Ctrl_Diff_Exp-Â_2000-2013_Ingenuity_Systems_Inc_All_rights_reserved
Caption: zero. IPA pathway analysis of the 3,583 transcripts significantly altered over the three-day period (**Table S1**)  (XLSX)  Click here for additional data file
Genes (1035): CLP1, GABARAPL2, MTPN, COPS5, CXCR4, CBL, UHRF1, GGCX, BLNK, COL4A5, HSP90AA1, MEF2A, CLCN3, SIAH2, PKDCC, RAPGEF3, EPHA4, SPPL2B, NAMPT, CREBBP, KIF18B, RGS16, UBE2E3, PHTF1, DNMT1, NUP107, ALDH3B1, TCEA2, MSRB2, MAGI3, TNFRSF10A, CASP4, AHR, CNGB1, IL17RC, TMEM97, PGR, SF3A1, IGSF11, GPAA1, JUN, UBE2F, BCL2L1, BMP4, PPM1L, RBM10, DAAM2, LANCL1, SREBF2, PRKG1, COPB2, DNASE2, MPV17, RAB32, ATF2, FLI1, SLC22A5, PIK3IP1, GLRX3, NREP, NCEH1, GHR, PSMB10, CYB5A, SLC1A3, APCDD1, NCK1, SLC40A1, TTC33, RDH5, CPQ, LSM2, LIMK1, HLA-E, PRRX1, RUVBL2, SP1, EPM2AIP1, KHK, PML, ZC4H2, TOR1A, RABIF, GINS3, FOXO4, FBXW7, MYBBP1A, FER, CFL2, ATP2A1, ITGA3, RAB9A, HEXIM1, LTA, ACTN3, FAM89B, BCR, NPAT, GATD3, CHMP2A, BRCA1, GPT, RELA, HMGA1, MFAP3L, YIF1A, PSIP1, ALDH3A1, CTNNB1, PDGFC, CD28, CNTN3, DYNC1H1, IQGAP1, NUCB1, LMO2, MCM3, HOXD10, TRNP1, KDM5B, FOSL1, MLLT1, FRMPD4, MYBL2, ABCA2, VAV3, ZBTB38, PQBP1, TNRC6A, RALGPS2, SOX18, XRN1, IGFBP7, CAPN6, AUP1, UBE2T, FOXO6, CD276, DOLPP1, E2F1, RAB34, FOXJ3, PEX13, DEPTOR, IRGM, SMARCE1, CHRNG, ROBO1, BTRC, RAB22A, YY1, COL6A1, NECTIN2, MAP1LC3A, TNNI2, ZBTB9, CACHD1, GAMT, DMBX1, UCK1, PARD3, SMO, EGR4, GPSM2, KAT5, SMG1, SGCA, SMAD7, CXADR, PHEX, TIMM22, NLK, SRC, HEATR1, RBPJ, AGAP1, ANP32E, PACSIN2, KCNH2, ST8SIA2, SEPSECS, EIF3H, AP3M2, S100A3, GATA3, STAMBP, CHKA, LARP4B, INTS13, HS6ST1, TFAP2A, A4GALT, RAMP2, XPO7, SMAD3, COL25A1, MTFP1, KDM6B, MTRF1, NDRG4, TBX3, LSS, CFL1, RCOR2, NME4, GLI3, RCAN3, HTATIP2, CHST1, NEFM, EBNA1BP2, TMED3, CDK2, FOXL2, CNOT3, CTTN, OPTN, ESR1, PRKAB2, MYB, SHMT2, CAMKK1, MICALL2, TNP2, STAT5A, AHCTF1, THOC3, UPP1, ANTXR1, MIEN1, TNNC2, MYL12B, MTOR, EPB41L5, KLF2, IDH3A, TIA1, MEF2C, PPM1J, RETREG1, LNX2, PTS, HACL2, FLT1, SCRIB, SREBF1, PODXL2, ASNS, ANKH, OAT, LGALS3BP, CA5B, PLTP, GCH1, CDX1, NGFR, PLD2, UBE2C, DSG4, CDH23, CXCL2, EPAS1, SCAMP5, ATP1B1, SWI5, TRAF5, NOP2, MITF, TFDP1, KIF24, ATF3, PTPN21, NASP, H2AX, PLPBP, PKMYT1, CUX1, GBA1, THAP7, SLC35B3, RBCK1, TRRAP, GTSE1, SGCB, CCDC80, EPB41, TENT5B, REM2, NNMT, GDF15, TCF7L1, SOCS2, BCL6, CREB1, ANLN, DCLK2, SAMHD1, P2RX4, SPOCK1, ACSS2, OVCA2, CLOCK, POLB, ZHX1, PLIN4, KDM3A, NUP160, NFATC3, ITGA6, MAP1B, OSR2, HSD11B1, CNDP2, CYRIB, GPRC5A, IL17RA, CEP55, PDE4DIP, F11R, GALNT10, TOB2, SMARCA4, CHRNE, FOXO1, ERO1B, PCNX4, PPARGC1A, CDKN1A, PSMD2, ENPP1, GMPPB, TNC, HAND1, MYCN, CHMP5, RAPGEF6, PDIA5, LPL, ELF4, EGR2, SLC1A6, CSRP2, FOXM1, MTA1, ZBTB7A, HSPA9, DUSP1, CTDSPL, DNAAF11, HMOX2, STARD4, CRLF3, ENDOD1, TRIAP1, GPD2, KYAT1, LRP11, LTBR, PPARG, UBAC1, MID1IP1, RGS12, ATN1, PBRM1, SLC35A2, AP2B1, RHOJ, FOXO3, CD248, PMEPA1, LMCD1, IRF9, PLAA, PRPF8, MIS18BP1, BACE2, SF1, TRIM24, GTF2B, GAD1, MXD4, VMP1, COL12A1, SMOX, HECTD2, GEMIN7, SLC29A1, URB2, CBR3, ZNF513, PKIG, GATA1, EPS8, KIF1B, SLC4A8, FAM20A, IGFBP4, IRX3, CEBPB, STAT6, TNFRSF1A, SPAG9, FBN1, PITPNB, SATB1, SKA3, OVGP1, HID1, IRAK2, MSX1, HPS3, RDH10, GIT2, SDSL, KPNB1, HSPA5, HAUS6, ABCA3, TMEM150A, CCN2, C21orf91, DDX21, YEATS4, ZFX, PSMF1, MRGPRF, MEOX2, KCNK5, GORASP1, CDK10, ATOSA, PCDH1, ELK3, ANGPT4, EFNB1, GLI2, DCXR, CEP63, CISH, TCIRG1, ASCL2, CAMTA2, PYGO1, SMARCA2, E2F4, THBD, SH3GL1, VPS39, ATP5F1E, ATP1A2, TOB1, PTRH2, PCK2, GFI1, PIK3CB, PDX1, ADSS1, WNT6, TAGLN, SYNE3, RBL1, NPHP1, MET, CCHCR1, BLOC1S3, CHST14, PPP2R2B, PITX2, HERC2, FBXO7, MIB1, CDKN2B, GFI1B, ARL4A, SRF, C1QTNF1, ACAT2, HOXA10, MRTFA, PBX2, MCM4, PDGFB, MCPH1, EHD3, SLK, SLIT2, SSBP2, CRYL1, CYLD, GTF2H5, ANGPT2, DDR1, MYOG, BAALC, TNNC1, TWF2, SWAP70, MMP15, CTSD, MYF5, POU2F1, MOK, ACSL3, HDAC6, NID2, OLFML3, RERG, SDF4, HINFP, CR1L, RB1, DNAJC19, MYL1, STK17B, IFI27, TMED4, MTMR11, PEX16, GATA5, PHGDH, EZR, SEMA4A, SRSF7, ITM2A, ETV6, PRRG2, CPT1C, NCOR1, PGGT1B, SPSB4, HCFC1, DERL2, ARNT2, ACOX3, NHERF1, ADAMTS2, MPDU1, PAX3, FOXRED1, RFFL, SRD5A3, NAA15, PPARD, EIF3A, CBR1, EGFL7, PAX9, IL1A, TP53, ZNF217, PLCG2, AQP11, ZFHX3, NR3C2, UBE2L6, MRTFB, DHRS7, CLSPN, FGD6, SESN1, POLR3G, GPR149, RSAD1, EPRS1, CITED2, ESPL1, SSBP1, WDR33, PRR11, NR3C1, EGLN3, PKP2, CAMK1G, BGN, SSBP4, MAPK9, SPEN, NSFL1C, HSD3B1, STAM2, ARHGEF15, NCAPH, EPN2, SPR, PRKAG2, EP300, USP1, MAT2B, PPARA, TAPBP, TPM2, RELT, SERTAD3, CP, CDSN, GLI1, TAF15, CHAC1, SUN1, RGCC, ACTA1, PES1, DNAH8, BCL2, LBH, AEBP1, NAB1, MT1E, HDAC4, DRAM1, STAT5B, MSX2, SOBP, SMAD1, NACC1, ENO3, GEMIN2, RNGTT, MYCL, TNPO2, PCNT, ALDH1L2, COMMD9, CTSA, VKORC1, DTX4, HILPDA, HUS1, PFKFB4, UBE2V1, SESN3, CUL4B, SLC25A45, CLDN15, MBNL2, KIF1A, ATP2B1, CD40, DDX6, ENPP2, SEMA7A, ATL3, ZGPAT, EPDR1, CYP1B1, SPATA24, RREB1, NOTCH4, KLF5, ACAA2, CEBPA, TSC22D1, RAB4B, ITPR3, EGFR, FOXC1, ITPRID2, CACNG1, TAF5, SARNP, MBD4, TMEM119, MSRB1, NUPR1, CDKN2A, MFGE8, ST6GALNAC4, KLF4, IER5L, TTLL1, GM2A, HEY1, CHST15, KIF15, HIF1A, ATP7A, MREG, ZBTB17, JAM2, PISD, TBL1XR1, MGP, RPL7L1, FASTK, USP37, NOTCH1, SPHK1, MYO1B, TPR, AIG1, TPK1, ATXN3, NOL3, ATP6V0D1, STOM, ASIC1, VAV1, SPAG5, ACTC1, UQCC2, YWHAB, LPIN1, IFI16, STAT4, KIF11, KRR1, SEMA4F, IRF3, CCDC88A, GATA4, PDLIM2, ACTN4, RHBDF1, CLDN12, CLN8, HDAC11, POLE, PPFIBP1, E2F2, NCAPG2, ZNF236, APC, ZCCHC8, TSHZ3, DHCR7, CLK2, SLCO3A1, NFATC4, DHDDS, PIK3R3, EPHX1, CCL7, HOXA7, SPATA7, CZIB, SIN3A, FAM131B, PARP12, FBXL12, ATG4C, MEGF10, MICAL2, FAM180A, CIRBP, MED1, NR1I3, EPHB6, ATF6B, TIAM1, GATA2, CST3, KLHDC4, VPS4B, SIM1, AGRN, PLA2G6, STMN2, AIRIM, NR1H3, STRBP, ZSCAN21, CLIP4, VRK3, PSMD10, MMP2, MCF2L, ZZZ3, SEPHS1, ALG5, TREML2, WWP2, EP400, SCAND1, APBB1, NSMF, CALU, ARHGEF2, CLDN7, MAX, MXRA8, CELF2, MMP10, ELP1, GGT7, SPON2, ADAMTS4, IMP4, ANGPT1, LMNB2, NUAK1, NFE2L2, OGN, COL7A1, WIPI2, SMAD5, TSPAN6, RIN2, FBXO32, TARDBP, SMARCB1, TAP2, TXNL4B, TARS1, IRF2, MYOD1, COL6A2, BMPER, HTT, PRAG1, EGR1, EPC1, MGST2, MRC2, ELK1, EDN1, DPEP2, NFIC, NR2E3, GEMIN5, TGFB1I1, GSTM1, ARL4C, GNPAT, RELB, RTF2, DIAPH3, NFKB2, NR1D1, PARS2, ESR2, JSRP1, ARHGEF3, ACP2, BAHD1, RBMS3, KDSR, SMAD2, TAF10, JTB, LYL1, IL1RN, RAB7A, RNF41, RIC8B, CTPS2, LRRN3, FLOT2, GOSR1, MAML1, NUDT1, ELF2, IDS, ETS1, TRPS1, NPDC1, CAPRIN1, UBA7, EIF5, FKBP7, MACROH2A1, RAB29, WT1, E2F3, TEAD4, MRPS11, HBP1, ID1, PTPN12, IP6K2, PLOD1, BRD2, FOS, SP3, ABCA7, TBX2, DLX1, ASPH, PLEKHF2, LIPT1, SYNPO2L, GJA1, MIPEP, CDT1, ALDH5A1, ADARB1, WARS2, GATAD2B, PPA1, USP2, AGO2, PIK3R1, EBF4, NDUFS8, POPDC1, MAP4, FIP1L1, CAV2, AFF4, PC, SOX2, SMAP2, JARID2, ATM, HNF4A, KIF4A, TNNT1, SOX9, PEX11B, PIAS1, GATA6, ELOVL6, HSD17B7, STAT1, SPAST, PFKL, WNT10A, SERPINB2, CDC5L, FEZ1, PLEC, STXBP1, CPNE2, LINGO2, CDIPT, BOK, CCND1, RBM48, SNRPB, SYTL2, SOX15, OLFM1, PDCL3, TSPAN17, CEBPE, VCAM1, PDE1A, HGS, EIF2S2, RNPS1, NFE2L1, MUSTN1, PCSK9, CACNA2D1, RAX, PORCN, ACAD10, TCF3, IGF1, MIEF2, GLT8D2, IARS1, TCF7L2, AR, GPR108, CHAF1A, FIGNL1, CDKL2, PMPCA, ACOT9, SRPX2, SPDEF, LIMD1, ZNF516, CDK20, USP10, CAVIN4, RAD54L, IL11RA, SAP30BP, JAG2, MTMR12, CCND2, EPB41L4A, CHRNB1, HDAC5, ABTB1, CHMP7, GDPD5, SH2B2, ZUP1, ATF4, JAK2, SNF8, ZNHIT3, ANK1, ITGB5, SRPK3, RSRC1, MNT, ARL4D, NDRG3, NKD2, WNT7B, AQP5, FAM3C, MXD1, RLIM, UBE2N, SLC19A2, PHKA2, SART3, FSTL1, PER2, TMEM98, HEBP1, CD200, PIP4P2, GALE, PRELP, CS, DRC4, VEGFD, TPCN1, GPAM, NFYA, NUMBL, ATRAID, MYC, RRAGD, ATP10A, RGS9BP, SMAD4, CADM1, TAF4, WDR37, MYCBP2, PALS1, NME7, ANGPTL4, VDR, ACAD8, PBX3, MBP, DGAT1, TNF
